Source: Rummagene, which extracts columns of genes from supplementary tables. Genes are given as human symbols even where the study used another organism, and not in the table's order.

Genes (7): H1-3, SOX2, H1-2, H3C3, FGF4, FGF9, CDH2
Column: 13008_2025_164_MOESM4_ESM.docx-1-MCC; 13008_2025_164_MOESM4_ESM.docx-1-EPC

Genes (7): H1-2, H1-3, FGF4, CDH2, H3C3, GNG4, SOX2
Column: 13008_2025_164_MOESM4_ESM.docx-1-Degree

Genes (10): NEFL, FGF4, SOX2, PLP1, FGF9, TBR1, MAGEC2, HMGA2, H3C3, CDH2
Column: 13008_2025_164_MOESM4_ESM.docx-1-EcCentricity

Genes (9): CDH2, MAGEC2, KCNA1, PLP1, NEFL, H3C3, SOX2, FGF9, FGF4
Column: 13008_2025_164_MOESM4_ESM.docx-1-Closeness

Paper: PMC12490082
